Source: Rummagene, which extracts columns of genes from supplementary tables. Genes are given as human symbols even where the study used another organism, and not in the table's order.

Genes (74): PLK2, BMP5, TMEFF1, ZFP36L2, MYL11, TBC1D9, POU4F1, SULF1, SGK1, MORC4, DCX, IRS2, MET, MYOD1, PRKAR2B, PAX5, ADAM10, PON2, NELL1, TNS3, NRCAM, TCF4, FGFR4, CD9, MYCN, ATP2A1, RASL10A, NEBL, MAP1LC3B, TRIL, TMX4, LSP1, GAS2, GPM6B, SKP2, TNNC2, ASS1, PSEN2, NEFM, DUSP4, KCNN3, MARCHF3, WSB2, MCAM, HDAC5, ANK2, MSTN, ABAT, TRAM2, ARL4C, SPATS2L, PHLDA1, MYO18A, OLFM3, IL4R, SPRY4, GADD45A, ALK, TMEM47, JAKMIP2, KCNS3, PRKCA, COL18A1, PPP1R14B, PBK, RGS2, IGFBP3, TNFAIP3, TRIB2, INPP1, CCL2, MOXD1, TCF7L2, FMR1
Column: pgen.1004951.s009.xlsx-Sheet1-Supplementary_Table_2_PAX-FKHR_Expression_Signature_in_PAX3-FOXO1_transduced_RD_cells
Caption: expressing ERMS cell line RD [35], also showed coincident regulation of half the targets (**S2 Table**)  PAX3-FOXO1 expression signature in PAX3-FOXO1 transduced cells.List of genes regulated by PAX3-FOXO1 in the ERMS cell line RD transduced with a PAX3-FOXO1 retrovirus as reported by [50]. The last column lists the up or down regulated genes in 64% t(1;3)-positive mouse myoblasts. These numbers were obtained by dividing the number of mapped RNA-seq reads in the 64% Pax3-Foxo1-positive (1G3) cell pool by those in the wild type (1H3) cell pool. 52% of the genes (bold script) are regulated in the direction published. ND = no reads detected.(XLSX)  Click here for additional data file

Genes (106): GADD45A, PODXL, FNBP1, KCNN3, NPTX2, TFAP2B, TNNT3, MYOD1, CDH3, IL4R, JAKMIP2, CHD7, FOXO1, PSEN2, PRKAR2B, TNNT2, ADRA2A, NHLH1, DCX, POU4F1, RYR1, STX11, NRCAM, TNNC2, CXCR4, UBE2G2, JADE1, ADRA2C, DES, RYR3, SVIL, OLIG2, MTUS2, MYO18A, PBK, ARHGAP26, FGFR2, CKM, TMEM47, CCND1, RASL10A, PGBD5, MCAM, FOXF1, MYOG, MYL11, FGFR4, MYL4, ENO3, TRAM2, SOX14, QDPR, PKP1, ACKR3, MARCHF3, TGFB1, KCNS3, ENC1, IGFBP3, PDZRN3, DZIP3, DUSP4, PLK2, TNFAIP3, NELL1, GTF3C1, RASSF4, PRKCA, EPHA4, PLAG1, ANK2, BIN1, SLC24A3, CNR1, ADAM10, CELA1, SIX1, ASTN2, WSCD1, TNNI2, VWA5A, LRRFIP2, IGF2, CD9, FLNB, ACTC1, TSC22D2, PALMD, ABAT, MYBPH, PPARGC1A, SULF1, NEBL, IGFBP5, MYH8, PIPOX, HDAC5, MET, MYCN, BMP5, COL18A1, ASS1, MN1, MYL1, PCDH7, ALK
Column: pgen.1004951.s008.xlsx-Sheet1-Supplementary_Table_1_PAX3-FOXO1_target_genes_in_ARMS
Caption: the 1G3 pool (64% Pax3-Foxo1 positive) with those in the 1H3 pool (Pax3-Foxo1 negative) (**S1 Table**)  PAX3-FOXO1 target genes in ARMS.List of genes reported to be regulated by PAX3-FOXO by comparing gene expression levels in ARMS versus ERMS tumors and by forced expression of PAX3-FOXO1 in MEFs, NIH3T3, SAOS2 and C2C12 as published in [2] and references therein. The last column lists the up or down regulated genes in 64% t(1;3)-positive mouse myoblasts. These numbers were obtained by dividing the number of mapped RNA-seq reads in 64% Pax3-Foxo1-positive (1G3) cell pool by those in the wild type (1H3) cell pool. 45% of the genes (bold script) are regulated in the direction published. ND = no reads detected.(XLSX)  Click here for additional data file

Paper: PMC4319822
